Paper: PMC4424514
Source: Rummagene, which extracts columns of genes from supplementary tables. Genes are given as human symbols even where the study used another organism, and not in the table's order.

Column: 13104_2015_1141_MOESM3_ESM.xlsx-dystrophic-Unnamed_2; 13104_2015_1141_MOESM5_ESM.csv--Module_designation_in_manuscript; 13104_2015_1141_MOESM7_ESM.xlsx-Sheet1-Module
Genes (6): DIO3 ACKR2 UBA7 DIO2 MAB21L3 CENPX
